Paper: PMC3849787
Source: Rummagene, which extracts columns of genes from supplementary tables. Genes are given as human symbols even where the study used another organism, and not in the table's order.

Column: CN-11-606.nxml--Current_Name
Caption: **1**  Classification of Voltage-gated Ca2+ ChannelsL-typeCACNA1CCACNA1DCACNA1FCav2.1Cav2.2Cav2.3T-typeCACNA1HCACNA1I
Genes (7): CACNA1B CACNA1C CACNA1D CACNA1E CACNA1F CACNA1H CACNA1I
